Gene lists read by software from the paper's tables and supplementary files (Rummagene). Names were converted to human gene symbols, whatever the organism studied; row order is not kept.

Genes (18): APOA1, PGK1, REST, APOC3, LDHA, FTH1, PPARA, FTL, TTR, HIF1A, FABP1, CA9, EGLN3, APOA2, AHSG, FGG, PKM, VEGFA
Column: Table_1.xlsx-TableS1-Table_S1_Primer_sequences_for_qPCR
Caption: States and specific primers for q-PCR. Primers used in this study are listed in **Supplementary Table 1**  Primer pairs for qPCRs used in this study  Click here for additional data file

Genes (38): RPS6, FGB, APOE, APOA2, POSTN, FABP1, DCT, APOC3, ALDH1A1, SPINK1, GSTA1, TF, YWHAE, RBP4, FGA, ALB, SERPINA1, APOA4, TUBA1A, FTL, AFP, VTN, PEA15, PMEL, TMSB10, FGG, PTN, GPC3, TTR, DNAJB1, NNAT, AHSG, AMBP, HSPA8, APOA1, RBP2, APOB, SELENOP
Column: fncel-15-605030.nxml--Gene_symbol
Caption: cerebral organoids and cerebral organoids under OGD/R, including 14 upregulated and 38 downregulated genes (**Table 1**)  Profiling gene expression comparing organoids under OGD/R condition with non-treated organoidsAFPTTRAPOA2ALBAPOA1RNA28SN4APOC3FTLAHSGFGGFABP1MIR3615FGBRNA45SN4FGATFRBP4APOESELENOPRN7SL2MIR4709APOBGPC3ALDH1A1YWHAEPTNs-rRNAPMELNNATRN7SL1GSTA1APOA4POSTNSERPINA1DNAJB1RNA18SN5MIR6132LOC105379506RBP2DCTAMBPVTNH19PEA15TUBA1AMIR1244-1SPINK1RPS6MIR4442HSPA8MIR9-2TMSB10

Paper: PMC8217463
